Paper: PMC8418386
Gene lists read by software from the paper's tables and supplementary files (Rummagene). Names were converted to human gene symbols, whatever the organism studied; row order is not kept.

Column: fimmu-12-681516.nxml--Cytokine
Caption: within 2 weeks after COVID-19 onset were included in the analysis, as shown in **Table 4**  Receiver operating characteristic (ROC) curve analysis by cytokines for COVID-19 patients to predicting severity of the diseaselower limitG-CSFHGFIL-6IL-7IL-8IL-10IL-18IP-10M-CSFMIGSCGF-β
Genes (7): CXCL10, CXCL9, HGF, IL10, IL18, IL6, IL7
